Gene lists read by software from the paper's tables and supplementary files (Rummagene). Names were converted to human gene symbols, whatever the organism studied; row order is not kept.

Genes (88): BECN1, NLRP6, TLR7, NLRP7, STAB2, PROS1, ABCA1, IL1R1, AXL, NLRP2, IL33R, TYRO3, RAC1, PYCARD, SLC2A1, DNASE2B, CASP1, GPR132, SCARF1, NFKB2, LRP1, APOE, ATG5, APP, PANX1, PPARD, CD93, MEFV, BCL2L1, TOLLIP, PIK3C3, DNM1L, S1PR1, TLR1, ATG16L1, ATG16L2, ADGRB1, CASP4, IL1B, RUBCN, TXN, NLRC4, NR1H3, PPARA, HAVCR1, CD14, P2RX7, CASP8, CASP7, IFI16, RELA, DNASE2, ATG7, TIMD4, NFKB1, IL18, HSP90AB1, AGER, NLRP12, TREM2, AIM2, PSTPIP1, P2RY2, MERTK, NAIP, CX3CR1, PPARG, GULP1, NR1H2, MFGE8, DOCK1, CD36, SUGT1, NLRP1, TNFAIP3, STAB1, CD300LF, BCL2, GAS6, ELMO1, HAVCR2, C1QA, TNF, TXNIP, NFKBIA, NLRP3, CARD8, GSDMD
Column: Table_1.xls-table_S2-human_gene
Caption: Click here for additional data file

Genes (98): GNA13, CD37, PLXND1, CALHM6, GAS7, DPYD, ELMO1, FPR3, CYTH1, RBM25, RBM47, FYB1, SDC2, KTN1, DOCK4, SH3KBP1, FAM20C, TMEM87A, ADGRE2, FOXO3, TTYH3, ABCA1, MXD1, RASAL2, PTPRC, LRMDA, PSMD14, SLC38A6, ELL2, SH2B3, SPRED1, PLXDC2, EPB41L3, RASGEF1B, CLEC7A, FMNL2, ZNF267, ARID5B, PIP4K2A, CYRIA, ARFGAP3, HLA-DRB5, TTC3, TGFB1, ARL6IP5, CCDC88A, PRMT9, RASSF3, SIRPA, ARL8B, MSR1, ALOX5, LGMN, PILRA, CCNI, ABR, LILRB4, IFI16, MS4A6A, PECAM1, UTRN, MITD1, VAC14, EPC1, BMP2K, TBXAS1, SARAF, RSRC1, SON, DOCK2, KMT2E, FABP3, GCH1, ZFY, TOM1, CSGALNACT2, RHOQ, GBP2, SLC8A1, CD86, MMP19, ARHGAP15, SLC11A1, PFKFB3, MS4A7, AXL, CAST, HS3ST3B1, TMEM51, RASGRP2, TANK, OXSR1, FNIP2, ATP13A3, CWC27, BASP1, FAM107B, TNS3
Column: Table_1.xls-Table_S6-Macro_C1QC
Caption: Click here for additional data file

Genes (97): KMT2E, FPR3, DPYD, PFKFB3, RUNX3, TNFRSF9, SH2B3, PLA2G7, ACSL3, DMXL2, GPBP1, FAM20C, FPR1, TRAF1, ARL6IP5, FMNL1, RSRC1, NLRP3, GK, RSRC2, TBXAS1, ARHGDIB, KAT6A, PTPRC, OSCAR, TGFB1, APBB1IP, CCDC88A, ATXN10, OXSR1, CD86, TMEM87A, IFITM10, RASSF3, OLR1, ABCA1, DOCK4, RASGRP2, RASAL2, PLXDC2, NPL, GCH1, NUFIP2, TNFSF13B, NRP1, SARAF, DOCK2, EREG, KLHL24, ABR, RBM25, DOCK11, SATB1, SLC43A2, EPC1, ST8SIA4, MS4A6A, LGMN, LRMDA, STK17B, PIP4K2A, NAP1L1, CD72, TTYH3, CCNI, FYB1, ID2, TMEM51, SLC16A10, HNMT, CAST, ATP1A1, TNS3, TLE4, BCL2A1, UTRN, SLC8A1, CYRIA, EMILIN2, MXD1, MANBA, ARHGAP15, ITPR2, RAB20, PRMT9, DHRSX, CLEC7A, IL4I1, AXL, SDC2, OGT, C5AR1, CD300E, ALOX5, PRKCB, FAM107B, NFKBID
Column: Table_1.xls-Table_S6-Macro_INHBA
Caption: Click here for additional data file

Genes (99): FOXO3, RASGEF1B, ITPR2, BASP1, TMEM51, ABR, RPS2, PAPSS2, FPR3, PLXDC2, UBE2I, MANBA, BMP2K, TANK, SNU13, INPP5D, GPBP1, ATP6V0A1, FAU, EEF1D, EREG, SLC35H1, EPB41L3, FNIP2, GNA13, ARID5B, IL1R2, NRP2, STK17B, MMP19, LRMDA, TGFB1, FAM107B, GAS7, MSR1, AXL, DOCK2, CD72, RASSF3, UTRN, ELL2, CD86, ABCG1, RNF144B, LCP2, CYRIA, PILRA, TNS3, CAST, CLEC7A, SH3KBP1, MS4A6A, RSRC1, EMILIN2, SH2B3, CD163, PTPRC, SLC8A1, NRP1, TBXAS1, PECAM1, STRAP, ARL8B, DOCK4, OLR1, ARHGAP15, ARFGAP3, VSIG4, HLA-DRB5, EPC1, LILRB4, RHOQ, NFIL3, ACSL3, GCH1, LGMN, HCK, SLC16A10, SPRED1, CCDC88A, SRSF4, HNRNPM, SIRPA, TOM1, OXSR1, RBM25, RASGRP2, ADGRE2, CYTH1, ABCA1, MS4A7, PFKFB3, ATP13A3, ALOX5, SARAF, C5AR1, GMFG, TMEM87A, KMT2E
Column: Table_1.xls-Table_S6-Macro_ISG15
Caption: Click here for additional data file

Genes (97): RPS2, ARID5B, RAB20, FPR1, RSRC1, ACSL3, TBXAS1, HEBP2, GNA13, PRMT9, FAU, RASGEF1B, ACAP1, HNMT, SLC8A1, EREG, TGFB1, OGT, RASGRP2, SORL1, EMILIN2, ABCA1, CD86, PTPRC, KMT2E, CYRIA, CD52, BCL2A1, TMEM51, EWSR1, MANBA, PIP4K2A, GPBP1, TMOD2, FLNA, KAT6A, MYO1F, LILRA5, EXT1, RPS26, ATF6, CD37, CCDC88A, RPS16, HNRNPM, TRAF1, FPR3, PLXDC2, STRAP, NUFIP2, PTGS2, SH3KBP1, CAST, RSRC2, SDS, DOCK4, CCNI, NFIL3, SH2B3, RBM25, GCH1, FFAR2, STK17B, ATXN10, UTRN, ABR, MS4A7, HIVEP1, RBM47, SLC11A1, ARHGAP15, CWC27, PAPSS2, TLE4, FCN1, DOCK11, DHRSX, SLTM, SATB1, NOP53, IL1B, APBB1IP, ARL6IP5, ELL2, PFKFB3, ATP1A1, GLB1, DNAJC1, ALOX5, ITPR2, CYTH1, DMXL2, ARHGDIB, C5AR1, DPYD, ZNF267, INPP5D
Column: Table_1.xls-Table_S6-Macro_NLRP3
Caption: Click here for additional data file

Genes (96): PTPRC, ABR, PRXL2A, FNIP2, SH2B3, ZNF267, NFIL3, SLAMF8, GLB1, RBM47, RBM25, CLEC7A, DOCK2, PRMT9, ARFGAP3, FYB1, RASGEF1B, SLC16A10, SLC11A1, LPL, RSRC1, NRP2, CLCN7, EPB41L3, HNMT, TFEC, DHRSX, PAPSS2, TBXAS1, TMEM87A, DDHD1, FMNL2, ATP1A1, VAC14, DOCK4, RAB20, DPYD, PAQR5, RER1, CCNI, CSGALNACT2, PILRA, MYO1F, NUP42, ABCA1, OXSR1, FABP3, UTRN, LRMDA, SDC2, CYTH1, OLR1, KMT2E, FAM107B, RDX, FCHO2, TANK, SARAF, EPC1, DMXL2, MSR1, LACTB, ARL8B, ATP13A3, MANBA, FOXO3, EMILIN2, ST3GAL1, AMPD3, SLC8A1, ADA2, HLA-DQA2, GNB4, SDHA, NCOR2, GBP2, TTC3, SON, LGMN, NRP1, ARL6IP5, FAM20A, CAST, SPRED1, BCAT1, PLXDC2, RHOQ, PIP4K2A, NPL, SIRPA, SLC1A3, MS4A7, RBMS1, GAS7, FARS2, ALOX5
Column: Table_1.xls-Table_S6-Macro_SPP1
Caption: Click here for additional data file

Genes (96): COMMD2, LTC4S, GCH1, RPS23, PRMT1, ADAMTS7, RPL18, BCCIP, NOL7, FAM107B, PRMT9, UTS2, ARL6IP5, GPBP1, NAP1L1, NFKBID, RPL30, TLE4, LAX1, MIER1, PAQR5, RPL5, GMPS, ZNF704, NOP58, CAST, EIF3M, SERBP1, EIF3E, OGT, FERMT2, HDAC3, ITPR2, TPSB2, HAS2, TIMM44, RGS16, NAP1L4, UMPS, DNAJA3, RPLP2, IKZF4, DCAF13, FAU, P2RY14, MLF1, SLBP, DACH1, RAP1B, NDFIP2, LACTB, HPGDS, EIF5B, SDHA, MRPL48, GPR153, DDB2, ARF5, BMP2K, ELMO1, BRD2, SNU13, MED31, NHSL3, CYBC1, DOCK2, RPL24, TBXAS1, NMT2, OPTN, SYTL2, MIIP, IFI16, IL18R1, BAZ1B, SPCS1, ST8SIA6, ENPP3, CPA3, DOCK11, LRMDA, KRTCAP2, NSG1, SLC12A8, EIF2B1, SLC18A2, SLC6A6, TOX, URI1, TGFB1, ZC3H15, PTPRC, DHRS9, SMC5, AKIRIN2, MTMR14
Column: Table_1.xls-Table_S6-Mast_KIT
Caption: Click here for additional data file

Genes (98): RBM25, LRPPRC, SARAF, HNMT, PIK3R5, IL1B, EMILIN2, SLC35H1, LAT2, TMOD2, C5AR1, DMXL2, GLB1, HCK, MANBA, FCN1, PILRA, ELMO1, DYNC1I2, UQCRB, PGM1, NLRP3, ALDH1A1, PRMT9, PFKFB3, RASGEF1B, TGFB1, RASSF2, TMEM268, MPP1, RPL27A, ITGAX, NUCLEOLIN, RPL24, NOP53, EPC1, SOAT1, FES, HNRNPR, UBE2V2, SON, ARHGAP15, DHX36, LRMDA, RPS2, SIRPA, ARHGDIB, TANK, UPF3A, CLEC2D, KMT2E, PTPN12, EPB41L3, RHOQ, BCL2A1, TIMM44, CSGALNACT2, GPBP1, SLC11A1, RPL5, MTSS1, VRK1, ARL8B, EEF1D, MRPL11, RBM47, RFXANK, FAM107B, MKNK1, SLTM, RNF144B, ALOX5, SLC43A2, CFP, EIF3H, ST3GAL1, STK17B, RSRC2, SH3KBP1, NSUN5, CD37, PHACTR1, FAU, LCP2, MTMR14, ATF6, CYTH1, TLE4, TREM1, FOXO3, FFAR2, ISOC1, TNFRSF18, SKP1, TMEM87A, GIMAP4, HNRNPM, FMNL1
Column: Table_1.xls-Table_S6-Mono_CD14
Caption: Click here for additional data file

Genes (96): UQCRB, SIRPA, ODF2, ACSL3, ABCA1, ATF6, ARFGAP3, ST3GAL1, GNA13, CYTH1, FCN1, TREM1, CCL3, EPC1, RAB20, ARL8B, IL1B, GPBP1, CAST, RSRC2, HNMT, MS4A7, LAT2, VSIR, PIK3R5, ARL6IP5, RASGEF1B, CAMK1, ARHGAP15, FARS2, DHRSX, LRMDA, CCNI, LAYN, SH3KBP1, ATP1A1, RPS2, HPS5, RBM47, SH2B3, ARHGDIB, PLXDC2, CD300A, ZNF267, PIP4K2A, ABR, RERE, CLEC10A, U2SURP, CWC27, ELMO1, TLR4, RASSF3, RPS7, BLVRA, NLRP3, C5AR1, TGFB1, KLHL24, ALDH1A1, RSRC1, MANBA, CYRIA, CD86, ICAM3, ABCG1, DPYD, TES, DMXL2, EWSR1, PRMT9, BCL2A1, FPR1, NAP1L1, EIF3E, NFIL3, SARAF, PLEK, SRSF4, ZC3H15, SLC43A2, ITPR2, TTYH3, KMT2E, SLTM, IL4I1, STK17B, SNX8, CFP, LACTB, FAM107B, CCDC88A, FMNL1, RTF1, PFKFB3, RHOQ
Column: Table_1.xls-Table_S6-Mono_CD16
Caption: Click here for additional data file

Genes (96): NUDT8, RBMS3, TEAD1, PBK, GNAI1, PTPRC, TIMM44, SERPINB5, NOP56, NR6A1, SLPI, NDUFB9, COBLL1, LTBP1, CIAPIN1, NELL2, PCSK5, PLXDC2, MMP28, RPL5, NOP58, NDFIP2, LAMB3, PARVA, LRMDA, RCN2, RRAS2, CD59, ENAH, NEBL, PDLIM1, RND3, RPS7, TM4SF1, CAV1, MT1M, PERP, POLQ, COMMD2, EIF3M, KMT2E, PDZD2, WDR72, GALNT18, SYNE2, BARX2, IRF6, SRM, MYO19, PAWR, TPD52L1, APOL1, DKK3, AOPEP, MOCS2, PTPRZ1, A4GALT, COL27A1, DCBLD1, MRPL11, RDX, RPL6, GNG12, PARD3, RPS3, CTNNAL1, TANK, REXO2, GPBP1, SURF2, PTPN13, RNF126, CDH13, LSR, DSTN, MRPL16, GOLM1, OPTN, NRG1, RPS21, KIF21A, TNS4, RBM47, BNC1, PHLDB2, SET, TBXAS1, PPP1R14C, KDM1A, POLR2L, MACROD1, FLRT3, TSPAN5, GPR87, PTPN14, KRT8
Column: Table_1.xls-Table_S6-Other
Caption: Click here for additional data file

Genes (97): SH3KBP1, SH2B3, PRMT9, MCCC2, RCN2, RPS7, CNBP, HACD3, TRMT6, ABR, MCOLN2, FAU, CD1C, SNX8, PNN, ITPR2, EIF6, CLEC7A, SMC5, FYB1, SRSF10, CHD6, PUS7L, CAST, AIG1, RPS2, GPBP1, SLAMF8, SATB1, ARHGAP45, NET1, RPL24, RPL30, RPLP2, NCOR2, P2RY14, NIBAN1, RASSF2, EIF3D, TMEM87A, PALD1, CYBB, ANXA11, UQCRB, SARAF, LAT2, SET, GNAO1, RSRC2, CCDC88A, BTLA, HS3ST3B1, RASGEF1B, TMEM51, RPL5, VPS51, RPL6, TSEN54, COMMD2, LACTB, EVL, SUSD3, SLC6A6, KMT2E, NEGR1, SIRPA, P2RY10, PIP4K2A, FGD2, EIF3E, CYFIP2, PPP1CA, SKA2, DPP4, URI1, RASSF3, YTHDF3, NOP58, NOP56, EEF1D, EIF3I, IRF8, DOCK2, WDR43, AFDN, EIF5B, EIF3M, DOCK11, PRKCB, ARID5B, UCHL3, RSL24D1, ATF6, PTPRC, CIAPIN1, AIM2, MRPL11
Column: Table_1.xls-Table_S6-cDC1_CLEC9A
Caption: Click here for additional data file

Genes (97): SOAT1, RSRC1, RPS6, IRS2, ARFGAP3, TOX, PALD1, PRKCB, EVL, NOP53, PRMT9, SUSD3, LACTB, NAP1L1, CD1C, SARAF, DHRSX, SRSF4, TMEM51, LRPPRC, ACTN4, PLXDC2, GPBP1, ABR, RSRC2, RPSA, CSGALNACT2, CLEC10A, ITPR2, CYTH1, IKZF4, CHD6, ATF6, RPL5, KMT2E, SIRPA, ZNF267, ZRANB2, JAML, CD200R1, UTRN, CNBP, PIP4K2A, KTN1, CCNI, NOP58, RASGEF1B, EIF3E, RBM47, IFI16, MCOLN2, RERE, RPL18, STK17B, LRMDA, FAU, RHOQ, RSL24D1, ZC3H15, P2RY14, CCDC88A, MANBA, GAR1, CAST, ARHGAP45, CYRIA, PILRA, RPL30, SMC5, STAT3, SLC43A2, UQCRB, TMEM87A, OSCAR, TANK, RPS2, HS3ST3B1, EIF5B, LAT2, KLHL24, TNFSF13B, SNX8, TOM1, SH3KBP1, SH2B3, PTPRC, RPS23, SLC6A6, DPYD, MXD1, PNN, ARHGAP15, STRAP, DOCK11, RAB20, LCP2, ARL8B
Column: Table_1.xls-Table_S6-cDC2_CD1C
Caption: Click here for additional data file

Genes (98): MYO10, PTPRF, CCND2, IRF6, EIF5B, HMCN1, DAPL1, PLPP1, PRIMA1, ADRM1, KRT8, ABCD3, SARAF, SNAP25, TMEM150C, CENPK, GPR87, FDCSP, RANBP17, LAMB3, CACNA2D1, MAL2, TMEM178B, SYNPO2, VCAM1, RPL5, SELENOM, SLC52A1, FHL2, SYBU, PAX9, B4GALNT2, CCL17, RPL6, NTRK2, PARD3, KCNK1, SET, BMP2, NEBL, CYB5A, GALNT18, PDZD2, SH3RF2, RNF150, SRM, CAPN1, HACD3, TM4SF1, U2SURP, ARL8B, GRIP1, ASAP2, EPHX2, EYA2, PIP4K2A, KCNN1, CD24, PERP, ELF3, IGFBP3, EIF3E, DSP, CDKN2B, LMO4, KREMEN2, KIAA1671, EIF3M, PDLIM1, ABCA3, KMT2E, LSAMP, ARHGEF28, RCN2, PFKFB3, STATH, SLC7A1, CDKN2A, ANAPC5, FOXO3, MYO6, RRAS2, SH2B3, JUP, ASTN2, EHF, GALNT17, NPAS2, IGF1R, ZMAT3, LGR4, RNF144B, TECR, PLP2, MAGI3, STK17B, GCSAM, PLAAT3
Column: Table_1.xls-Table_S6-cDC3_LAMP3
Caption: Click here for additional data file

Genes (96): RPL30, METTL2A, TBC1D32, ORC4, SORL1, MIER1, DACH1, ELL2, EPHB1, HINT1, RPS2, SDHA, KLHL24, PFKFB3, BLK, P2RY14, NEGR1, EIF3M, RPS6, ADK, ADAM19, JAML, RSRC1, CDH1, MYBL2, PIP4K2A, LILRA4, CLIC3, ANAPC7, DSTN, TSPAN7, FAM76A, EIF3H, RPL5, CCNI, PLAAT3, PLP2, IFT57, PBXIP1, U2SURP, PTCRA, KMT2E, NOP56, RPL24, DERL3, EIF5B, CWC27, RNF144B, DCK, COL24A1, OSTC, TCL1A, MNAT1, SF3B2, SATB1, MAP2K6, FOXO3, HACD3, CYRIA, SELL, SEMA7A, PAXX, PTPRC, CSGALNACT2, NSUN5, CCDC88A, AMN, PIN4, SRSF10, IRF4, IMMP2L, NRP1, KRTCAP2, TIMM44, NCMAP, CHD6, CRYM, RPS7, PNN, STRAP, SPCS1, SCAMP5, GZMB, TMEM87A, ZRANB2, EIF3E, SLC7A1, SEPHS1, RET, GNA13, STK17B, TOMM70, GPBP1, IRAG2, AFF3, NAP1L1
Column: Table_1.xls-Table_S6-pDC_LILRA4
Caption: Click here for additional data file

Paper: PMC9681818
